Paper: PMC6216482
Gene lists read by software from the paper's tables and supplementary files (Rummagene). Names were converted to human gene symbols, whatever the organism studied; row order is not kept.

Column: medscimonit-24-7697.nxml--Gene
Caption: using the 3 methods is shown in Figure 5D. The details are shown in **Table 2**  The information of 15 hub geneFOSMAP2K1FGF1CEBPBTNFSF10CDC37L1ATF4SERPINE1SEPP1CDKN1AISLRSRGNFOSL1TIMP1CEBPD
Genes (15): ATF4, CDC37L1, CDKN1A, CEBPB, CEBPD, FGF1, FOS, FOSL1, ISLR, MAP2K1, SELENOP, SERPINE1, SRGN, TIMP1, TNFSF10
